Gene lists read by software from the paper's tables and supplementary files (Rummagene). Names were converted to human gene symbols, whatever the organism studied; row order is not kept.

Genes (12): MUC1, MUC13, MUC16, MUC17, MUC2, MUC20, MUC21, MUC4, MUC5AC, MUC5B, MUC6, MUC7
Column: v1.xml-Table_1-Mucin

Paper: PMC3934431
